Paper: PMC9591322
Source: Rummagene, which extracts columns of genes from supplementary tables. Genes are given as human symbols even where the study used another organism, and not in the table's order.

Column: ijo-61-6-05438.nxml--Gene; Supplementary_Data5.xlsx-Table_SIV-Table_SIV_Correlation_between_drug_z_score_and_the_expression_of_ferroptosis-related_genes
Caption: model on the basis of expression levels and regression coefficients (Fig. 2B and C; **Table I**)  P-values and regression coefficients of the nine ferroptosis-related genesYWHAECD44HILPDAIFNGMYBDBN1HES1HSPB1SLC11A2
Genes (9): IFNG SLC11A2 MYB HES1 YWHAE CD44 HILPDA DBN1 HSPB1

Column: Supplementary_Data4.xlsx-Table_SIII-Table_SIII_Univariate_Cox_regression_analysis
Caption: sharp boundary, indicating that the samples exhibited stable and robust clusters (Figs. 1B and **S1**)
Genes (61): AKR1C1 SLC2A1 ST6GALNAC2 FLT3 WIPI2 PANX1 ALOX5 ACSL1 FADS2 SCP2 TRIB3 IFNG PHKG2 LAMP2 HSPB1 SLC11A2 HES1 CP MYB MAFG MTDH STAT3 HILPDA TXNIP PERP YY1AP1 CD44 BRD4 PRC1 RRM2 SQLE DDIT3 MAP3K5 ACSL5 G6PD DBN1 SLC7A5 ALDH3A2 PCBP1 LONP1 KEAP1 VEGFA CISD1 AURKA SRXN1 TSC22D3 CA9 ISCU SLC1A4 IL33 HSBP1 ATG5 YWHAE EMC2 HIF1A CDKN1A HMGCR ULK1 TGFBR1 PSAT1 LOX
